Paper: PMC9527400
Gene lists read by software from the paper's tables and supplementary files (Rummagene). Names were converted to human gene symbols, whatever the organism studied; row order is not kept.

Column: 5033135.f1.xlsx-Targets-Ferroptosis_related_target
Caption: The supplemental file of network pharmacology-related data in the article  Click here for additional data file
Genes (383): ABCB10, ABCB6, ABRAXAS2, ACADSB, ACSL1, ACSL3, ACSL4, ACTB, ACTBL2, ACTC1, ACVR1B, ADCY10, AHCY, AIFM2, AKR1C1, AKR1C2, AKR1C3, ALB, ALDOA, ALOX12, ALOX15, ALOX15B, ALYREF, ANO6, ANP32A, ANP32B, ANXA1, ANXA2, ANXA4, ANXA5, ASAH2, ATF4, ATG16L1, ATG5, ATG7, ATM, ATP5F1A, ATP5F1B, ATP6V1E1, AURKA, BANF1, BAP1, BECN1, BMAL1, BSG, CA9, CARS1, CASP8, CBS, CBX3, CCDC124, CCL5, CCT3, CCT4, CCT5, CCT6A, CCT8, CD44, CD82, CDKN2A, CFL1, CFTR, CHAC1, CHMP1A, CIAO1, CIAO2A, CISD1, CKB, CLTB, CNBP, CNTNAP4, COPZ1, CP, CREB1, CSRP2, CTSB, CTSZ, CUL4A, CUL4B, CYB5R1, CYGB, DAZAP1, DCAF8, DDB1, DDR2, DECR1, DECR2, DHX9, DIAPH3, DLD, DLST, DNAJB6, DNAJC9, DPEP1, DPYSL2, DUT, ECH1, EEF1A1, EGFR, EGLN1, EIF4A1, EIF4H, ELAVL1, ENO1, ENO2, EP300, EPAS1, ERCC6, ERH, ETV4, EWSR1, FABP4, FAM120A, FANCD2, FASN, FBXW7, FH, FKBP3, FOXC1, FSCN1, FTH1, FXN, FZD7, G0S2, G3BP1, GABPB1, GNB1, GNB3, GOT1, GPI, GPX3, GPX4, GSK3B, GSTP1, GSTZ1, GUCY1A1, H1-1, H1-10, H1-2, H1-3, H1-4, H1-5, H2AC1, H2AC21, H2AX, HADHA, HDDC3, HELLS, HIF1A, HILPDA, HMGB1, HMGN1, HMOX1, HNRNPA1, HNRNPA3, HNRNPD, HNRNPL, HNRNPM, HP, HSP90B1, HSPA5, HSPA8, HSPA9, HSPB1, IDH1, IDH2, IREB2, ITGA6, ITGB8, ITIH3, JUN, KBTBD3, KDM3B, KDM4A, KHDRBS1, KIAA1614, KRAS, KRT14, KRT16, KRT18, KRT19, KRT6B, KSR2, LAMP2, LCN2, LDHA, LDHB, LGALS3, LONP1, LPIN1, LPIN2, LPIN3, LRPPRC, LTF, MAP1LC3B, MAP3K5, MAP4, MAPK1, MDH2, MDM2, MDM4, MIF, MT1G, MUC1, MUC16, MYC, MYCN, MYH10, MYH9, MYL12A, MYL6B, NACA, NAP1L1, NCOA4, NDUFS7, NEDD4, NEDD4L, NF2, NFE2L2, NFS1, NGB, NOLC1, NOTCH2, NOX4, NQO1, OTUB1, OTUD1, PANX1, PAQR3, PARK7, PCBP1, PCBP3, PCNA, PDIA3, PDIA4, PDIA6, PEBP1, PFN2, PGK1, PHB1, PIR, PLA2G6, PLIN2, PLXNA4, POR, PRC1, PRDX1, PRDX2, PRDX6, PRKAA1, PRKAA2, PRKCSH, PROK2, PROM2, PSMA1, PSMD8, PSME1, PTBP1, PTEN, PTGS2, PYM1, QSOX1, RACK1, RB1, RBM10, RBX1, RELA, RHOT1, RIPK1, RNF113A, RPA2, RPL10, RPL13A, RPL15, RPL26, RPL30, RPL34, RPL36A, RPL38, RPL5, RPL7, RPL7A, RPLP0, RPLP2, RPS13, RPS2, RPS3, RPS3A, RPS4X, RPS6, RPS7, RPSA, RTL1, RUFY1, RUFY3, RUVBL1, SAT1, SCD, SCGB1D2, SESN2, SF3B1, SF3B2, SIAH2, SIRT3, SLC25A31, SLC39A7, SLC3A2, SLC40A1, SLC7A11, SLIRP, SMC3, SNAP29, SNCA, SNRPA, SNRPC, SNRPD1, SNRPD2, SNRPF, SNU13, SOCS1, SREBF1, SRSF8, SSBP1, STK11, STOM, STOML2, STUB1, STYK1, TBC1D5, TEX264, TF, TFAP2A, TFRC, TGFB1, TGFB2, TGFBR1, TIGAR, TMED8, TNF, TNFAIP3, TP53, TPD52L2, TPM1, TPM3, TPM4, TRIM26, TRIM28, TTBK2, TUBA1A, TUBA4B, TUBB4A, TXNL1, TXNRD1, TYRO3, UBA1, UBE2D3, UBR2, UCHL1, USP11, USP44, VAPA, VAPB, VDAC1, VDAC2, VDAC3, VIM, WBP11, WDR76, WTAP, WWTR1, XRCC5, XRCC6, YAP1, YBX1, YME1L1, YTHDC2, YTHDF3, YWHAB, YWHAE, YWHAG, YWHAZ, ZEB1, ZFP36

Column: 5033135.f1.xlsx-Targets-ZL_related_targets
Caption: The supplemental file of network pharmacology-related data in the article  Click here for additional data file
Genes (517): ABCA1, ABCA2, ABCC2, ABCF1, ABCG1, ABHD5, ACACA, ACHE, ACP3, ACSL3, ACSL4, ACY1, ACY3, ADAM17, ADH1A, ADH1B, ADH1C, ADH4, ADH7, ADIPOQ, ADORA1, ADRA1A, ADRA1B, ADRA1D, ADRA2A, ADRA2B, ADRA2C, ADRB1, ADRB2, ADRB3, AGTR2, AHR, AHSA1, AKR1C3, AKT1, ALDH1A1, ALDH1A2, ALDH1A3, ALDH1B1, ALDH2, ALDH3A1, ALDH3B1, ALDH3B2, ALDH8A1, ALOX15, ALOX15B, ALOX5AP, ANAPC2, ANK3, ANXA1, ANXA13, APLP1, APOA2, APOB, APOE, AQP8, AR, AREG, ARRB1, ARRB2, ARRDC3, ARX, ASCL1, ASPA, ATP1A1, ATP2B4, ATP5F1B, AVP, AVPR1A, BAX, BCL2, BCL2L1, BDKRB2, BIRC5, C5, CACNA1A, CACNA1D, CACNA1G, CACNA1I, CALCA, CALM1, CAPN3, CASP3, CASP8, CASP9, CAT, CBR1, CBR3, CCL2, CCM2L, CCN1, CCNA2, CCND1, CD34, CDC20, CDK1, CETN1, CETN2, CHEK1, CHEK2, CHRM1, CHRM2, CHRM3, CHRM4, CHRM5, CHRNA2, CHRNA7, CHUK, CKB, CKM, CKMT1A, CKMT1B, CKMT2, CLDN4, CNST, CNTNAP4, COL1A1, COL27A1, COL3A1, COL5A1, CPLX2, CRLF1, CRP, CRYM, CTSD, CTSH, CX3CR1, CXCL10, CXCL11, CXCL2, CXCL8, CYGB, CYP11A1, CYP19A1, CYP1A1, CYP1A2, CYP1B1, CYP2E1, CYP3A4, CYP4F2, DAB2IP, DARS1, DCAF5, DGAT2L6, DGKI, DHRS2, DHRS3, DHRS4, DHRS9, DIO1, DLG4, DLX5, DNAJA3, DPP4, DRD5, DUOX2, E2F1, E2F2, EDN1, EDN2, EGF, EIF2AK1, EIF6, ELK1, ELOVL1, ELOVL3, ELOVL4, ELOVL6, ELOVL7, ERBB2, ERBB3, ESR1, ESR2, ESRRG, F10, F3, F7, FABP3, FADD, FADS1, FADS2, FAS, FASLG, FASN, FBP1, FFAR1, FGF10, FGF2, FGF4, FGFR2, FMR1, FNDC5, FOS, FOXA1, FOXP3, GABRA1, GABRA6, GAMT, GATA3, GATM, GDF5, GJA1, GJA5, GJD4, GNAT2, GPER1, GPRC5A, GPX7, GRIA2, GRIN2A, GRK2, GSK3A, GSK3B, GSTM1, GSTM2, GSTP1, GUCY1B1, HAS2, HEG1, HIF1AN, HK2, HMOX1, HOPX, HSD17B7, HSD3B1, HSF1, HSPA5, HSPB1, HTR2A, HTR3A, ICAM1, IFNG, IGF1, IGF2, IGFBP3, IHH, IKBKB, IL10, IL13, IL1A, IL1B, IL2, IL4, IL6, INS, INSR, IRF1, ITGAV, ITGB3, IYD, JAK3, JUN, JUNB, KCNA1, KCNA10, KCNA2, KCNA3, KCNA4, KCNA5, KCNA6, KCNA7, KCNB1, KCNB2, KCNC1, KCNC2, KCNC3, KCND1, KCND2, KCND3, KCNE5, KCNH2, KCNIP2, KCNK4, KCNMA1, KCNQ1, KDR, KLF7, LARP4B, LEF1, LEP, LPCAT1, LRAT, LRRC4B, LTA4H, LYZL1, MAGI2, MAOB, MAP2, MAP4K4, MAPK14, MAPK8, MAPK9, MATN1, MC4R, MECOM, MED1, MET, METRNL, MEX3C, MGAM, MIP, MMP1, MMP28, MMP3, MMP9, MPO, MT-ND6, MYC, MYL2, MYOD1, NAMPT, NAPRT, NAV2, NCF1, NCOA1, NCOA2, NCOA3, NDRG2, NEDD4, NEUROD2, NFE2L2, NFIB, NFKBIA, NKX2-1, NKX3-1, NLGN1, NODAL, NOS1, NOS2, NOS3, NOTCH1, NOX1, NPEPPS, NPPA, NPPC, NQO1, NR0B1, NR1D1, NR1H2, NR1H3, NR1I2, NR1I3, NR3C2, NRXN1, NRXN2, NRXN3, NUFIP2, ODC1, OLR1, OPN3, OPN4, OPN5, OPRD1, OPRM1, OSBPL8, OXER1, OXT, OXTR, PARP1, PAWR, PAX2, PAX7, PAXBP1, PCOLCE, PDE3A, PDE4D, PDGFB, PGR, PHB1, PHKG2, PIK3CG, PKIA, PLA2R1, PLAT, PLAU, PLCB1, PNPLA2, POLA1, PON1, POR, PPARA, PPARD, PPARG, PPARGC1B, PPP3CA, PRDM16, PRKAB1, PRKCA, PRKCB, PRKCD, PRSS1, PSMD3, PTGER3, PTGIS, PTGS1, PTGS2, PTPN2, PYGM, RAB3A, RACK1, RAF1, RAPGEF2, RARA, RARB, RARG, RARRES1, RASA1, RB1, RBP1, RBP3, RDH10, RDH11, RDH12, RDH13, RDH14, RDH5, RDH8, RELA, RET, RETSAT, RGCC, RGS2, RHO, RLBP1, RNASE1, RNASE2, RNASE4, RNASE8, RPL7A, RS1, RUNX1T1, RUNX2, RXRA, RXRB, RXRG, RYR2, RYR3, S100A8, S100A9, SC5D, SCD, SCD5, SCGB1A1, SCN10A, SCN5A, SELE, SERPINB3, SERPINB7, SERPINE1, SERPINH1, SHANK3, SHBG, SHH, SIRT1, SLC16A12, SLC17A7, SLC2A4, SLC35G1, SLC3A2, SLC6A2, SLC6A3, SLC6A4, SLC6A8, SLC8A1, SLC8A2, SLC8A3, SLC8B1, SLC9A1, SLPI, SNCA, SNTG2, SOD1, SORCS3, SOX15, SOX9, SP1, SP3, SPARC, SPP1, SRC, STAP1, STAT1, STX1A, STX3, TBC1D32, TCF3, TFAP2C, TGFB1, TGFB2, THRA, THRB, TNF, TNFAIP3, TNFSF11, TOP1, TOP2A, TOX3, TP53, TPM1, TPO, TRIM24, TRPA1, TRPM8, TRPV1, TSPO, UBR5, UCHL1, VCAM1, VDR, VEGFA, WDR77, WNT11, WNT4, WNT5A, XDH, ZNF536, ZPR1

Column: 5033135.f1.xlsx-da_xue_teng-gene
Caption: The supplemental file of network pharmacology-related data in the article  Click here for additional data file
Genes (36): ADRA1A, ADRB2, BAX, BCL2, CALM1, CASP3, CASP8, CASP9, CCNA2, CHRM1, CHRM2, CHRM3, CHRM4, CHRNA2, CHRNA7, ESR1, GABRA1, HTR2A, JUN, KCNH2, KLF7, LTA4H, MAOB, NCOA2, NR3C2, OPRM1, PDE3A, PGR, PIK3CG, PON1, PPARG, PRKCA, PRSS1, PTGS1, PTGS2, SCN5A

Column: 5033135.f1.xlsx-huang_qi-gene
Caption: The supplemental file of network pharmacology-related data in the article  Click here for additional data file
Genes (184): ABCA2, ACACA, ACHE, ACP3, ADRA1A, ADRA1B, ADRA1D, ADRA2C, ADRB1, ADRB2, AHR, AHSA1, AKR1C3, AKT1, ALOX5AP, AR, ATP5F1B, BAX, BCL2, BCL2L1, BIRC5, CALM1, CASP3, CASP8, CASP9, CCL2, CCNA2, CCND1, CDK1, CHEK1, CHEK2, CHRM1, CHRM2, CHRM3, CHRM4, CHRM5, CHRNA7, CHUK, CLDN4, COL1A1, COL3A1, CRP, CTSD, CXCL10, CXCL11, CXCL2, CXCL8, CYP1A1, CYP1A2, CYP1B1, CYP3A4, DCAF5, DIO1, DPP4, DUOX2, E2F1, E2F2, EGF, EIF6, ELK1, ERBB2, ERBB3, ESR1, ESR2, F10, F3, F7, FOS, GABRA1, GABRA2, GABRA3, GABRA5, GABRA6, GJA1, GRIA2, GSK3B, GSTM1, GSTM2, GSTP1, HAS2, HIF1AN, HK2, HMOX1, HSD3B1, HSF1, HSPA5, HSPB1, HTR2A, HTR3A, ICAM1, IFNG, IGF2, IGFBP3, IKBKB, IL10, IL1A, IL1B, IL2, IL4, IL6, INSR, IRF1, JUN, KCNH2, KCNMA1, KDR, LYZL1, MAOB, MAPK14, MAPK8, MET, MGAM, MMP1, MMP3, MMP9, MPO, MT-ND6, MYC, NCF1, NCOA1, NCOA2, NFE2L2, NFKBIA, NKX3-1, NOS2, NOS3, NPEPPS, NQO1, NR1I2, NR1I3, ODC1, OLR1, OPRD1, OPRM1, PARP1, PCOLCE, PDE3A, PGR, PIK3CG, PKIA, PLAT, PLAU, PON1, POR, PPARA, PPARD, PPARG, PPP3CA, PRKCA, PRKCB, PRSS1, PSMD3, PTGER3, PTGS1, PTGS2, PYGM, RAF1, RASA1, RB1, RELA, RUNX1T1, RUNX2, RXRA, RXRB, SCN5A, SELE, SERPINE1, SIRT1, SLC2A4, SLC6A2, SLC6A3, SLC6A4, SLPI, SOD1, SPP1, STAT1, TGFB1, TNF, TOP1, TOP2A, TP53, VCAM1, VEGFA, XDH

Column: 5033135.f1.xlsx-gui_zhi-gene
Caption: The supplemental file of network pharmacology-related data in the article  Click here for additional data file
Genes (37): ADRA1A, ADRB2, APOB, BAX, BCL2, CALM1, CASP3, CASP8, CASP9, CAT, CHRM1, CHRM2, CHRM3, CHRM4, CHRNA2, CHRNA7, ESR1, GABRA1, HTR2A, ICAM1, JUN, KCNH2, NCOA2, NR3C2, OPRM1, PDE3A, PGR, PIK3CG, PON1, PRKCA, PTGS1, PTGS2, RELA, RXRA, SCN5A, SLC6A2, TGFB1

Column: 5033135.f1.xlsx-shui_zhi-Target_name
Caption: The supplemental file of network pharmacology-related data in the article  Click here for additional data file
Genes (35): AGTR2, ALDH8A1, ANAPC2, APOA2, CDC20, CKB, CKM, COL27A1, CPLX2, CYP4F2, DHRS9, ELOVL1, ELOVL7, ESRRG, FASLG, FGF2, GJD4, IGF1, IL13, ITGAV, NR0B1, NR1D1, NR1H2, NUFIP2, OXER1, PAX2, PPARD, PTGS2, PTPN2, RGCC, RXRB, SERPINH1, SLC35G1, TRPA1, WDR77

Column: 5033135.f1.xlsx-shui_zhi-Unnamed_2
Caption: The supplemental file of network pharmacology-related data in the article  Click here for additional data file
Genes (34): ABCG1, ADRA2A, ALDH3A1, AVPR1A, CACNA1A, CKMT1A, DNAJA3, FNDC5, GATM, GNAT2, GPRC5A, IHH, JAK3, MAPK9, MECOM, NEUROD2, NOS1, NPPC, PAX7, PPARA, PTGIS, RARB, RPL7A, S100A8, S100A9, SERPINB7, SHBG, SLC3A2, SLC6A8, SLC8A1, SNCA, SP1, TRPV1, WNT11

Column: 5033135.f1.xlsx-shui_zhi-Unnamed_3
Caption: The supplemental file of network pharmacology-related data in the article  Click here for additional data file
Genes (34): ABCC2, ADIPOQ, ALOX5AP, AR, CNST, ELOVL4, FGF4, GAMT, IL1B, MAP4K4, MATN1, MED1, MYL2, OPN3, OPN4, PAXBP1, PLA2R1, PLCB1, PNPLA2, PRDM16, PTGS1, RACK1, RARG, RET, RXRA, RXRG, SC5D, SCD, SLC6A4, SLC8A3, SLC8B1, TBC1D32, TRPM8, VDR

Column: 5033135.f1.xlsx-shui_zhi-Unnamed_4
Caption: The supplemental file of network pharmacology-related data in the article  Click here for additional data file
Genes (34): ABCA1, ABHD5, ACSL4, ALDH1A1, ALDH1A2, ALOX15, ANXA13, CAPN3, CCN1, CKMT1B, FABP3, FADS2, FGF10, FMR1, GATA3, GDF5, HEG1, HOPX, ITGB3, JUNB, KCNA5, MEX3C, MYOD1, NDRG2, NR1H3, PAWR, PPARG, RYR2, SCD5, SLC16A12, SP3, STX3, TCF3, TNF

Column: 5033135.f1.xlsx-shui_zhi-Unnamed_5
Caption: The supplemental file of network pharmacology-related data in the article  Click here for additional data file
Genes (34): ABCF1, ACSL3, ALOX15B, ANXA1, AVP, BDKRB2, CCM2L, CKMT2, COL1A1, CYP1A1, EIF2AK1, ELOVL3, ELOVL6, FADS1, FFAR1, FOXA1, INS, LARP4B, LPCAT1, METRNL, NAMPT, NAPRT, NODAL, NOTCH1, OSBPL8, PPARGC1B, RARA, RARRES1, SLC8A2, SLC9A1, SOX15, SOX9, TSPO, ZNF536

Column: 5033135.f1.xlsx-di_long-Target_name
Caption: The supplemental file of network pharmacology-related data in the article  Click here for additional data file
Genes (48): ADH1B, ADORA1, ADRA1D, ADRB1, ALDH1A1, ALDH1A2, ALDH1B1, APLP1, ATP1A1, C5, CNTNAP4, COL5A1, CRLF1, CRYM, CYGB, CYP1A1, DAB2IP, DARS1, DRD5, EDN1, ESR1, GAMT, GATA3, GRIN2A, GSK3A, HSD17B7, IGF1, IL4, KCNA1, KCNA5, KCND3, KCNQ1, MIP, NRXN2, OPN4, PDGFB, POLA1, PPARGC1B, PRKCA, RDH11, RDH5, SPARC, STX1A, TOX3, TRIM24, TRPM8, TRPV1, UBR5

Column: 5033135.f1.xlsx-di_long-Unnamed_2
Caption: The supplemental file of network pharmacology-related data in the article  Click here for additional data file
Genes (46): ADAM17, ADORA1, ADRA1B, ALDH1A3, ALDH3A1, ANK3, AR, ASCL1, ATP2B4, CHRNA7, CYP2E1, DLG4, ESRRG, FADD, FBP1, GUCY1B1, IL10, KCNA2, KCNC2, KCND2, LEP, NAV2, NEDD4, NKX3-1, NOX1, NRXN3, OXT, PAXBP1, PRKAB1, PRKCD, RBP3, RDH10, RLBP1, RNASE4, RYR3, SHANK3, SHH, SLC17A7, SORCS3, SOX9, SRC, TRPA1, TSPO, UCHL1, VDR, WNT4

Column: 5033135.f1.xlsx-di_long-Unnamed_3
Caption: The supplemental file of network pharmacology-related data in the article  Click here for additional data file
Genes (46): ACY1, ACY3, ADH1A, ADH4, ADRA2C, ADRB3, ALDH8A1, ARRB1, ARRDC3, CACNA1I, CETN2, CX3CR1, CYP11A1, CYP19A1, DGKI, DLX5, ESR2, GATM, INS, KCNA4, KCNC1, KCNE5, LEF1, LRRC4B, MAGI2, NLGN1, NR1I3, OPN5, PAX7, PDE4D, PHB1, RAB3A, RDH12, RDH14, RETSAT, RHO, RNASE1, RNASE8, SHBG, SNTG2, STAP1, TGFB1, THRA, TPO, VDR, ZPR1

Column: 5033135.f1.xlsx-di_long-Unnamed_4
Caption: The supplemental file of network pharmacology-related data in the article  Click here for additional data file
Genes (45): ADH1C, ADH7, ADRA2A, ADRA2B, ADRB2, ALDH2, ALDH3B1, ALDH3B2, APOE, AQP8, ASPA, CACNA1D, CACNA1G, CALCA, CAT, CD34, DHRS4, DHRS9, FGFR2, GJA5, GPER1, GRK2, KCNA10, KCNA7, KCNIP2, KCNK4, MC4R, MED1, NCOA3, NOS1, NR0B1, NR3C2, PAX2, PPARD, RDH13, RDH8, RET, RS1, SCGB1A1, SCN5A, SERPINB3, SHBG, TGFB2, TNFAIP3, TPM1

Column: 5033135.f1.xlsx-di_long-Unnamed_5
Caption: The supplemental file of network pharmacology-related data in the article  Click here for additional data file
Genes (45): ALDH1A1, AREG, ARRB2, ARX, CBR1, CBR3, CETN1, CTSH, DHRS2, DHRS3, EDN2, ESR1, FAS, FOXP3, GPX7, IL1B, IYD, KCNA6, KCNB1, KCNB2, KCNC3, KCND1, LRAT, MED1, MMP28, NFIB, NKX2-1, NKX3-1, NPPA, NRXN1, OXTR, PGR, PHKG2, RAPGEF2, RBP1, RGS2, RNASE2, S100A9, SCN10A, SOX15, TFAP2C, THRB, TNFSF11, WNT4, WNT5A

Column: ECAM2022-5033135.nxml--Targets
Caption: and the analysis results were arranged, as shown in Figure 3(b), Tables 5 and **6**  Top 7 targets of ZL capsule in above 11 pathwaysPTGS2RELAJUNTP53TNFCASP8GSK3B
Genes (7): CASP8, GSK3B, JUN, PTGS2, RELA, TNF, TP53
